Source: Rummagene, which extracts columns of genes from supplementary tables. Genes are given as human symbols even where the study used another organism, and not in the table's order.

Genes (5): CCL2, CCR2, FABP7, PLOD1, PMCH
Column: v1.xml-Table_5-NEP_mHYP

Paper: PMC7681774
